Paper: PMC7920553
Source: Rummagene, which extracts columns of genes from supplementary tables. Genes are given as human symbols even where the study used another organism, and not in the table's order.

Column: elife-53036-supp1.docx-5-Target
Caption: Complete sequences for all gBlocks are included in **Supplementary file 1**  DNA and RNA sequences.Sequences of PCR primers for Vif mutant library construction, codon-optimised Vif variants synthesised as gBlocks, Vif coding sequences in HIV-AFMACS viruses, the C-terminal 4xHA-tagged APOBEC3F coding sequence in pHRSIN-S-W-pGK puro, oligonucleotides for RNAi and primers for qRT-PCR
Genes (7): PPP2R5B, PPP2R5D, DPH7, PPP2R5C, PPP2R5A, FMR1, PPP2R5E

Column: elife-53036-supp1.docx-6-Target
Genes (6): PPP2R5D, PPP2R5B, TBP, PPP2R5E, PPP2R5A, PPP2R5C
